Paper: PMC7905399
Source: Rummagene, which extracts columns of genes from supplementary tables. Genes are given as human symbols even where the study used another organism, and not in the table's order.

Column: table1.docx-2-Basal-like
Caption: Click here for additional data file
Genes (35): SAMD11, MCM10, CDC25C, SPOCD1, STAC2, BUB1, NEIL3, OGN, TNNI3K, HPDL, JPH3, IL6, SYCE3, AKR1C2, FREM1, PI15, HRCT1, MYZAP, CCNP, IL21R, ADRB2, SMIM2, HOXA4, ATRNL1, COL4A6, NEK2, DYNLRB2, PPP1R1A, PLK1, IFI30, SOX11, ENTREP1, HCN2, NEURL1, AGTR1

Column: table1.docx-3-Basal
Caption: Click here for additional data file
Genes (5): NEK2, NEIL3, ERBB2, HCN2, CDC25C

Column: table1.docx-4-Basal
Caption: Click here for additional data file
Genes (21): SOX11, PI15, BUB1, ADRB2, MYZAP, PLK1, COL4A6, AKR1C2, CCNP, SMIM22, AGTR1, FREM1, ERBB2, IL6, NEURL1, ENTREP1, OGN, IFI30, STAC2, HOXA4, IL21R
